Paper: PMC9189310
Gene lists read by software from the paper's tables and supplementary files (Rummagene). Names were converted to human gene symbols, whatever the organism studied; row order is not kept.

Column: fonc-12-897895.nxml--m
Caption: modification in the occurrence and development of cancer and its application in cancer treatment (**Table 1**)  Dysregulation of m6A modification in common female malignant (CFM)METTL3MALAT1WTAPYTHDF1EIF3CeIF3FTOBNIP3cAMPALKBH5
Genes (7): ALKBH5, BNIP3, EIF3C, FTO, METTL3, WTAP, YTHDF1
